Gene lists read by software from the paper's tables and supplementary files (Rummagene). Names were converted to human gene symbols, whatever the organism studied; row order is not kept.

Genes (1955): A2ML1, AADACL2, AADACL3, AASS, ABCA10, ABCA13, ABCA6, ABCA7, ABCA8, ABCA9, ABCB1, ABCB4, ABCB6, ABCC10, ABCC12, ABCC3, ABCC5, ABCE1, ABHD1, ABHD14B, ABHD18, ABTB1, ACAD10, ACAD11, ACBD4, ACBD5, ACIN1, ACOT11, ACOT4, ACOX3, ACOXL, ACP5, ACP7, ACRBP, ACSBG2, ACSF3, ACSM2A, ACSM2B, ACSM3, ACSM5, ACTN3, ACTR6, ACYP2, ADAM30, ADAM33, ADAM8, ADAMTS12, ADAMTS4, ADCY3, ADCY4, ADCY7, ADD1, ADGRE2, ADGRE3, ADGRF4, ADH1C, ADH4, ADH5, ADM5, ADORA2B, ADPRH, AFAP1, AGAP5, AGAP6, AGAP9, AGBL2, AGMAT, AGPAT2, AGTRAP, AHRR, AKAP8, AKR1B10, AKR1C2, AKR1C3, AKR1E2, AKR7L, ALAD, ALDH16A1, ALDH1B1, ALDH1L2, ALDH3B2, ALG8, ALKBH1, ALKBH3, ALKBH6, ALOXE3, ALPK1, ALPK2, ALS2CL, AMDHD2, AMER3, ANAPC2, ANAPC7, ANGPTL7, ANKDD1B, ANKK1, ANKMY2, ANKRD2, ANKRD23, ANKRD30B, ANKRD35, ANKRD55, ANKRD63, ANKRD65, ANKS3, ANO2, ANO6, ANO7, ANO9, ANXA1, ANXA3, AOC3, AOX1, APAF1, APCS, APIP, APOB, APOBEC1, APOBEC3G, APOL1, APOL2, APOL3, APPL2, AQP7, ARFGAP3, ARG2, ARHGAP10, ARHGAP15, ARHGAP30, ARHGAP32, ARHGAP40, ARHGAP8, ARHGAP9, ARHGEF10L, ARHGEF16, ARHGEF19, ARHGEF28, ARID5A, ARL11, ARL6IP5, ARMC7, ARRDC4, ASB15, ASB16, ASB2, ASB5, ASB6, ASGR1, ASH1L, ASIC3, ASPG, ASPM, ASPSCR1, ASTE1, ATF5, ATF7IP2, ATG14, ATG4D, ATL2, ATP10D, ATP13A5, ATP2A1, ATP5F1D, ATP6V0B, ATP6V0E2, ATP6V1C1, ATP8A1, ATPSCKMT, AURKAIP1, AURKB, AVEN, AXDND1, AZGP1, AZI2, B4GALNT4, BACH1, BAD, BAG5, BAIAP2L1, BAIAP3, BAK1, BBS2, BCAN, BCAR3, BCO2, BCR, BCS1L, BDKRB1, BDP1, BGLAP, BICC1, BICDL2, BLTP2, BMP1, BMPER, BMS1, BNIP3, BNIPL, BOC, BOLA3, BOLL, BPI, BPIFA3, BRCA1, BRCA2, BRD2, BRICD5, BRME1, BSG, BST1, BTBD1, BTBD19, BTF3, BTN3A3, C10orf53, C11orf21, C11orf65, C11orf71, C12orf42, C12orf56, C14orf180, C16orf78, C16orf96, C17orf107, C19orf44, C1QTNF12, C1R, C1orf105, C1orf167, C1orf185, C1orf210, C1orf50, C1orf87, C20orf173, C2orf80, C3AR1, C3orf52, C4orf33, C5orf63, C6orf132, C9, C9orf50, CA12, CA3, CABYR, CACNA1D, CACNA2D1, CADPS2, CALB2, CAMK4, CAMKK2, CAMKV, CAMLG, CAMSAP3, CAND2, CAPN1, CAPN10, CAPN13, CAPN2, CAPZA2, CAPZA3, CARD14, CAT, CATSPERD, CATSPERG, CATSPERT, CAVIN3, CBLC, CBR1, CBR4, CBY2, CC2D1B, CC2D2A, CCDC102B, CCDC110, CCDC125, CCDC14, CCDC154, CCDC157, CCDC158, CCDC17, CCDC180, CCDC198, CCDC3, CCDC50, CCDC54, CCDC57, CCDC66, CCDC70, CCDC74A, CCDC77, CCDC78, CCDC86, CCDC87, CCDC91, CCDC9B, CCHCR1, CCL21, CCL26, CCND3, CCNDBP1, CCPG1, CCSER2, CCT8L2, CD164, CD1A, CD207, CD22, CD27, CD2BP2, CD300C, CD300E, CD300LB, CD300LF, CD36, CDC5L, CDC73, CDCA3, CDCA7L, CDH15, CDH16, CDH17, CDH2, CDH24, CDHR5, CDK11A, CDK20, CDK5RAP2, CDK5RAP3, CEACAM6, CEBPE, CELA2B, CENPF, CENPM, CENPW, CEP135, CEP164, CEP192, CEP55, CERK, CERT1, CES1, CES3, CETP, CFAP100, CFAP144, CFAP251, CFAP276, CFAP43, CFAP44, CFAP45, CFAP46, CFAP61, CFAP69, CFAP90, CFH, CFHR2, CFTR, CGN, CHAD, CHCHD10, CHD1L, CHIA, CHID1, CHIT1, CHMP1B, CHMP4A, CHP2, CHPF, CHPF2, CHST14, CIAPIN1, CIBAR2, CILP, CIMAP1C, CIMAP2, CIMIP2A, CIMIP4, CKMT2, CLC, CLCA1, CLCA2, CLCA4, CLCN1, CLCN2, CLCNKA, CLDN5, CLEC10A, CLEC11A, CLEC16A, CLEC2A, CLEC4A, CLEC7A, CLGN, CLN5, CLRN3, CLTCL1, CLYBL, CMYA5, CNGA1, CNKSR1, CNN2, CNPY4, CNTROB, COBLL1, COG4, COG5, COG7, COL12A1, COL17A1, COL20A1, COL21A1, COL28A1, COL4A2, COL4A3, COL9A2, COLGALT1, COMMD1, COMP, COPG2, COQ10A, COQ3, COQ6, CORIN, CORO1B, CORO7, CPA3, CPA4, CPAP, CPEB3, CPED1, CPN2, CPPED1, CPSF3, CPT1A, CPT1C, CR2, CRAT, CRB1, CREB3L3, CRISPLD1, CRNKL1, CRNN, CROCC, CROT, CRTAC1, CRYGN, CSGALNACT1, CSPG4, CSRP1, CSTL1, CSTPP1, CTPS1, CTRL, CTSL, CTSV, CTU2, CUL2, CUL7, CUL9, CUTA, CWC27, CXCL8, CYB561D1, CYB561D2, CYB5D2, CYB5R1, CYP1A1, CYP24A1, CYP2A7, CYP2C18, CYP2C19, CYP2C8, CYP2D7, CYP2J2, CYP4X1, DAP, DAPL1, DAZAP2, DCLRE1C, DCPH1, DDX11, DDX41, DDX49, DDX51, DDX59, DDX60L, DEFA6, DEFB1, DELE1, DEUP1, DGAT2, DGKQ, DGLUCY, DGUOK, DHCR7, DHDH, DHRS12, DHRS4, DHRS4L2, DHRS9, DHX16, DHX34, DHX8, DIP2A, DISP3, DLEC1, DNAAF11, DNAAF4, DNAAF8, DNAH1, DNAH10, DNAH11, DNAH14, DNAH6, DNAH7, DNAJB6, DNHD1, DNLZ, DNTTIP2, DOCK10, DOCK8, DOK1, DOK2, DONSON, DPEP2, DPP4, DPY19L2, DPY19L4, DQX1, DRC11, DRC12, DRC9, DRICH1, DSC1, DSG2, DST, DTWD1, DUOX2, DUSP15, DYM, DYNC2H1, DZIP1L, E2F4, E4F1, EBLN2, EBPL, ECE2, ECHDC2, ECM1, ECM2, ECRG4, ECSIT, EDEM2, EDRF1, EEF2K, EEIG2, EFCAB13, EFNA1, EFS, EGF, EHD3, EHHADH, EIF2D, EIF3D, EIPR1, ELL2, ELL3, ELMO3, ELOVL5, EMC1, EMC10, EMC2, EME1, EME2, EMID1, EMILIN3, EML2, EML3, ENDOU, ENDOV, ENGASE, ENPEP, ENPP2, ENTREP3, EOGT, EPB41, EPB41L4A, EPHA10, EPS8L1, ERBB3, ERCC1, ERCC3, EREG, ERI2, ERICH1, ERICH3, ERRFI1, ERV3-1, ESYT1, EVA1C, EVC2, EVPL, EVPLL, EXD3, EXO1, EXOC1, EXOC3L1, EXOSC4, EXTL1, F11, F5, FAABTP, FABP5, FAHD1, FAM110C, FAM120B, FAM124A, FAM149A, FAM151A, FAM161A, FAM162B, FAM177B, FAM186A, FAM187B, FAM227A, FAM234A, FAM241A, FAM25A, FAM3B, FAM81B, FAN1, FANCM, FAP, FASTKD1, FAT2, FAXDC2, FBLN2, FBLN7, FBXL22, FBXL6, FBXL8, FBXO41, FBXO42, FBXO44, FBXW8, FCGR1A, FCGR2A, FCRL3, FCRL6, FCSK, FECH, FER1L6, FGF1, FGF2, FGFRL1, FGGY, FGL2, FILIP1, FILIP1L, FIRRM, FKBP11, FKBPL, FLG, FLG2, FLRT3, FLYWCH1, FMO1, FMO2, FMO3, FN3KRP, FOCAD, FOSB, FPGS, FPGT, FSCB, FSD2, FUT2, FUT6, FUT7, FYCO1, GAA, GAB2, GADD45GIP1, GAL3ST4, GALNT14, GANC, GARIN4, GARIN5B, GAS7, GASK1A, GASK1B, GBGT1, GBP1, GBP3, GCA, GCAT, GCFC2, GCKR, GCNT3, GDPD4, GEMIN4, GEMIN5, GGCX, GGN, GGT6, GGTLC1, GHITM, GIN1, GJA9, GJB4, GJC3, GLB1L2, GLE1, GLG1, GLT8D2, GMPR2, GNB5, GNL2, GNLY, GOLGA4, GOLGA6A, GOLGA6C, GOLGA6L2, GOLGA8S, GP6, GPAA1, GPAM, GPCPD1, GPD1L, GPER1, GPN3, GPNMB, GPR107, GPR137B, GPR158, GPR162, GPR35, GPX3, GPX4, GRAMD1A, GREB1, GRK4, GSDMC, GSDME, GSG1, GSTK1, GSTM5, GTF2H3, GTPBP2, GUCA1C, GUCY1A1, GUCY1B1, GUF1, GUSB, GYG1, GZMM, H6PD, HABP2, HACL2, HAGH, HAL, HAP1, HAPLN3, HARS2, HAS1, HAUS3, HAVCR1, HAX1, HBB, HCAR3, HDAC7, HDDC3, HEMGN, HERC6, HEXD, HGD, HHLA2, HIF3A, HINT3, HIVEP3, HKDC1, HLA-A, HLA-DPA1, HLA-DPB1, HLA-DRB1, HMCES, HMCN1, HMG20A, HPS1, HPS4, HPSE, HRG, HS3ST6, HSCB, HSD11B1L, HSD17B13, HSD17B14, HSPA1L, HSPA6, HSPB7, HTATIP2, HYKK, HYLS1, IBTK, ICAM1, ICAM2, IDI2, IDO2, IDUA, IER3IP1, IFI27L1, IFI44L, IFIT1, IFNAR1, IFNAR2, IFNE, IGFLR1, IGFN1, IGHMBP2, IGLL5, IGSF10, IGSF9, IK, IL17RB, IL20RB, IL32, IL34, INAFM1, INCA1, INMT, INTS10, INTS8, INVS, IQUB, IRAK4, IRF3, IST1, ISX, ITGA1, ITGA10, ITGA3, ITGA6, ITGAM, ITGB4, ITIH4, ITPRIPL1, JADE2, JAK3, JMJD4, KALRN, KANK1, KAT6A, KATNIP, KBTBD12, KCNA5, KCNJ15, KCNK6, KCNK9, KCNQ4, KCNS3, KDM2A, KDM4A, KDM5A, KDSR, KEL, KHDC1, KIAA0408, KIAA0753, KIAA0930, KIAA1217, KIAA1586, KIAA1755, KIF15, KIF19, KIF1A, KIFAP3, KIR2DL1, KIT, KLC3, KLC4, KLHDC4, KLHDC7A, KLHDC9, KLHL33, KMT2C, KMT2E, KNDC1, KNG1, KNSTRN, KNTC1, KPNA2, KPRP, KRT16, KRT17, KRT38, KRT7, KRT72, KRT74, KRT78, KRT81, KRT82, KRT83, KRTAP10-6, KRTAP10-8, KRTAP13-2, KRTAP29-1, KRTAP4-2, KRTAP4-6, KRTAP4-7, KRTAP4-8, KRTAP5-1, L3MBTL2, LAIR2, LAMA5, LAMB1, LAMB2, LAMB3, LAMC3, LCE1F, LCE3D, LCN10, LCNL1, LDLR, LDLRAD1, LEMD1, LEPR, LETM2, LGALS3BP, LGALS8, LGI3, LIG4, LILRA1, LILRA2, LILRA6, LILRB1, LILRB3, LILRB5, LIMA1, LIMCH1, LIMD2, LIPE, LIPK, LIPT1, LMAN1, LMAN1L, LMF2, LMNTD2, LMO7, LMOD3, LNP1, LPIN3, LRCH3, LRP10, LRP3, LRRC14, LRRC14B, LRRC23, LRRC43, LRRC56, LRRC9, LRRCC1, LRRFIP2, LRRK2, LSMEM2, LSR, LTK, LTV1, LVRN, LYZL2, MACF1, MAD2L1BP, MADD, MAF1, MAMDC4, MAN1B1, MAN2A2, MAP2K5, MAP3K4, MAP3K6, MAP3K7CL, MAP4, MAP7, MAPK13, MAPK15, MAPK3, MAPKBP1, MAPT, MARCHF2, MAU2, MBLAC2, MC1R, MCEE, MCF2L2, MCPH1, MCRIP1, MED28, MEGF6, MEGF8, METTL15, METTL22, METTL27, METTL2A, METTL8, MFSD11, MFSD8, MGAT4D, MGME1, MGMT, MGST1, MGST2, MICAL1, MICU2, MIIP, MINDY1, MINDY4, MINK1, MIS12, MLKL, MMP1, MMP10, MMP25, MMP27, MMP8, MMUT, MNDA, MNS1, MOK, MPDU1, MPDZ, MPG, MPO, MPV17, MPZL3, MR1, MRNIP, MROH2B, MROH7, MRPL19, MRPL2, MRPL20, MRPL24, MRPL32, MRPL34, MRPL39, MRPL4, MRPL43, MRPS7, MS4A12, MSH5, MSLN, MSR1, MSS51, MST1, MST1R, MTAP, MTERF1, MTERF4, MTFR2, MTHFR, MTMR12, MTMR14, MTNAP1, MTO1, MTPAP, MTRES1, MTRF1, MTUS1, MUC17, MUC20, MUC22, MUC4, MVK, MYBBP1A, MYBPC2, MYBPH, MYBPHL, MYCT1, MYH1, MYH2, MYH6, MYH7B, MYL6B, MYO10, MYO15A, MYO18B, MYO1A, MYO1B, MYO3B, MYOC, MYOF, MYOM2, MYOM3, MYORG, MYOZ1, MYPN, MYSM1, N4BP2L2, NAA16, NAA38, NAALAD2, NABP1, NACA2, NAGLU, NAGS, NAIP, NAPEPLD, NAPRT, NAT1, NAT9, NAXD, NAXE, NBN, NBPF3, NCF2, NCKAP1L, NCOR1, NCR3, NDNF, NDUFA9, NDUFAF5, NDUFAF7, NDUFB2, NDUFB4, NDUFS1, NDUFV3, NEB, NEBL, NECAB2, NECAB3, NECAP2, NEIL1, NEK4, NEMF, NFATC1, NFE2L3, NGDN, NHEJ1, NHERF4, NIF3L1, NIFK, NINL, NIPAL2, NIPSNAP3A, NIT1, NKD2, NLRP12, NLRP2, NLRX1, NME3, NMI, NMRAL1, NMRK2, NOC2L, NOL9, NOMO2, NOP9, NOTCH4, NOX5, NPDC1, NPHP3, NPIPB5, NR1I3, NRAP, NRDC, NRIP2, NRIP3, NSL1, NSUN3, NSUN4, NT5C, NT5C1B, NT5DC3, NT5E, NTHL1, NUDCD1, NUDT13, NUDT16, NUDT16L1, NUDT19, NUDT7, NUDT8, NUF2, NUP133, OARD1, OAS3, OBSCN, OBSL1, ODAM, ODF2L, OGFOD3, OGG1, OLFM4, OLFML1, OLFML2A, OLFML2B, OLFML3, OMA1, OPN3, OPRM1, OR10J1, ORC1, ORC2, ORC4, OS9, OSBP2, OSBPL10, OSBPL5, OSCP1, OTOF, OTOP3, OXSM, P2RX5, P2RX6, P4HA3, PACSIN3, PADI2, PAF1, PALM, PALS1, PAPSS1, PARD6G, PARP2, PARP3, PARP4, PARVG, PASK, PATL1, PBXIP1, PCBD1, PCDH20, PCDHB7, PCED1B, PCK2, PCLAF, PCM1, PCNT, PCNX4, PCTP, PCYOX1, PDCD4, PDE11A, PDE1B, PDE4DIP, PDE5A, PDE6B, PDIA2, PDK1, PEBP4, PERM1, PEX7, PF4, PFN2, PGAM5, PGBD2, PHETA2, PHF19, PHKB, PHYHD1, PHYKPL, PIBF1, PIDD1, PIEZO1, PIF1, PIGF, PIGG, PIGO, PIGT, PIGZ, PIK3CB, PKD1, PKD1L2, PKD2L1, PKHD1L1, PKP4, PLA2G12A, PLA2G2C, PLA2G2F, PLA2G3, PLA2G4B, PLA2G4F, PLA2R1, PLAT, PLB1, PLBD1, PLCD4, PLCXD2, PLD2, PLD6, PLEC, PLEK2, PLEKHA4, PLEKHA7, PLEKHG2, PLEKHH1, PLEKHS1, PLPP2, PLS1, PMEL, PMS1, PNKD, PNMT, PNPLA1, PNPLA6, PNPLA7, POGLUT2, POGZ, POLG2, POLK, POLL, POLM, POLQ, POLR2E, POMC, POMT1, PON2, PON3, POP1, POPDC2, POPDC3, POR, POSTN, PPIL2, PPIL4, PPIP5K1, PPM1D, PPP1R14A, PPP1R15A, PPP2R3C, PPP4R4, PPT1, PRB4, PRCP, PRDX5, PRELP, PRICKLE4, PRKAA1, PROSER2, PROSER3, PRPH, PRR14, PRR30, PRUNE2, PSAPL1, PSCA, PSMA8, PSMG4, PSRC1, PTCD2, PTK6, PTMA, PTPN20, PTPRE, PTPRF, PTPRH, PUM3, PUS3, PVRIG, PWP1, PXDNL, PYCR2, PYGM, PYM1, PYROXD2, PZP, QARS1, QPCT, QSOX1, RAB17, RAB25, RAB34, RAB3GAP1, RAB3GAP2, RAB40B, RABGAP1L, RABL6, RAD50, RAD51D, RAD52, RAET1E, RAET1L, RALGAPA2, RANBP10, RANGRF, RAP1B, RARRES1, RASGRF1, RASL11B, RASSF3, RBBP8, RBM23, RBM28, RBM48, RCN3, RDH12, RECQL, REG3G, RELB, RELT, REM2, REPIN1, RER1, REXO4, RFPL1, RFTN1, RGL1, RGL3, RGPD3, RGPD4, RGS11, RGS12, RGS9, RHBDD3, RHBDL1, RHD, RHNO1, RHOC, RIPK3, RITA1, RMND5B, RNASE2, RND2, RNF133, RNF148, RNF157, RNF166, RNF175, RNF186, RNF207, RNF212, RNF213, RNF32, RNF40, RNF6, RNPC3, RNPEP, ROM1, RORC, ROS1, RPE, RPH3AL, RPL29, RPL3L, RPUSD4, RRBP1, RRP1, RSKR, RSRC1, RTKN, RTN3, RTTN, RUBCN, RUBCNL, RXYLT1, RYR1, S100A1, S100A2, S1PR5, SACK1A, SACK1B, SACK1H, SAE1, SAMD9L, SAPCD1, SARAF, SARDH, SAXO1, SAXO4, SAXO6, SBNO2, SCAP, SCEL, SCG2, SCIN, SCNM1, SCNN1D, SCUBE2, SDAD1, SDCBP2, SDF4, SDHA, SDHAF4, SDR16C5, SDR42E1, SDSL, SEC14L4, SEC16B, SEC31B, SECISBP2, SECTM1, SELENOF, SELENOH, SELENOK, SELENOO, SELENOS, SELP, SEMA4A, SEMA4B, SEMA4C, SEMA6C, SEMG1, SEPTIN1, SEPTIN10, SEPTIN12, SEPTIN4, SERGEF, SERINC3, SERPINA10, SERPINA12, SERPINB11, SERPINB12, SERPINB8, SERPINI2, SFI1, SFTPA1, SFTPC, SFXN2, SH2D3A, SH3BP5L, SH3TC1, SHC2, SHISA5, SHKBP1, SHPK, SIDT2, SIGIRR, SIGLEC1, SIGLEC12, SIN3A, SIN3B, SIRT5, SKA1, SKIC2, SLC10A1, SLC13A1, SLC13A2, SLC14A1, SLC15A2, SLC15A3, SLC17A4, SLC17A9, SLC22A10, SLC25A15, SLC25A26, SLC25A37, SLC25A45, SLC27A2, SLC27A3, SLC27A6, SLC28A2, SLC35F3, SLC35G6, SLC39A2, SLC45A1, SLC49A3, SLC4A11, SLC51B, SLC5A10, SLC5A9, SLC60A1, SLC61A1, SLC67A2, SLC6A20, SLC7A2, SLC8B1, SLC9A4, SLC9C1, SLCO4A1, SLFN13, SLFN5, SLFNL1, SLX4, SMARCE1, SMCO1, SMCO4, SMIM12, SMIM7, SMIM8, SMO, SMOC1, SMOX, SMTNL1, SMUG1, SMURF1, SNAPC3, SNIP1, SNRNP25, SNRNP35, SNX17, SNX19, SNX6, SOCS5, SP100, SPAG4, SPAG8, SPARCL1, SPATA18, SPATA20, SPATA22, SPATA6L, SPATA7, SPDL1, SPG7, SPPL2C, SPR, SPRR2B, SPRR2D, SPRR3, SPTBN5, SRCAP, SREK1, SRGAP1, SSH3, SSMEM1, STAB1, STAC3, STAP2, STARD6, STARD9, STAT2, STBD1, STEAP2, STEAP4, STK11IP, STK16, STK31, STK36, STMN4, STRC, STYXL2, SUCO, SUGP2, SULT1B1, SULT1C4, SULT2A1, SUSD1, SUSD3, SYNC, SYNE1, SYNE2, SYNJ2, SYNM, SYNPO2, SYNPO2L, SYT12, SYTL3, TACC2, TAF1B, TAF5L, TANGO2, TASOR2, TBC1D2, TBC1D24, TBC1D8, TBL2, TBX19, TC2N, TCERG1, TCF19, TCHP, TCIM, TCN2, TCP10L, TEDC1, TEKT3, TEKTIP1, TEP1, TESPA1, TEX15, TEX51, TFB2M, TG, TGFBI, TGFBR3L, TGM1, TGM2, TGOLN2, TGS1, THAP8, THBS3, THNSL2, THUMPD3, TIAM2, TIMELESS, TIMM21, TJP3, TKTL2, TLR1, TLR10, TLR2, TLR5, TM4SF19, TM6SF2, TMC5, TMC7, TMCO4, TMED6, TMEM107, TMEM119, TMEM123, TMEM128, TMEM132A, TMEM134, TMEM145, TMEM161A, TMEM177, TMEM208, TMEM232, TMEM242, TMEM252, TMEM255B, TMEM276, TMEM38B, TMEM45B, TMPRSS11B, TMPRSS12, TMT1B, TNFRSF10A, TNFRSF13B, TNFRSF18, TNFRSF19, TNFSF10, TNFSF14, TNFSF9, TNK1, TOGARAM2, TOMM34, TOP1MT, TOX, TP53AIP1, TP53BP1, TP53I3, TPMT, TPP1, TPPP2, TPRA1, TPRG1L, TPSD1, TPSG1, TRAF3IP3, TRAIP, TRANK1, TRAP1, TRAPPC12, TRAPPC3, TRAPPC4, TREH, TREM2, TRIM16, TRIM22, TRIM31, TRIM38, TRIM45, TRIM54, TRIM65, TRIT1, TRMO, TRMT10A, TRMT10B, TRMT61B, TRNT1, TROAP, TRPC6, TRPM1, TRPM2, TRPM4, TRPV3, TSC22D1, TSFM, TSGA13, TSLIG3C, TSNARE1, TSNAXIP1, TSPAN31, TSPAN4, TTC12, TTC19, TTC22, TTC27, TTC4, TTC6, TTC7B, TTF1, TTLL1, TTLL3, TTLL4, TTN, TUBA3C, TUBGCP2, TULP3, TXLNB, TXN2, TXNRD1, TXNRD3, TYRP1, UBALD1, UBOX5, UBQLN3, UBQLNL, UBXN10, UCP3, UFL1, UGGT2, UGT1A10, UGT2B15, ULK4, UNC13B, UNC13D, UNC93A, UPK3A, UPK3B, USHBP1, USP28, USP29, USP45, USP54, USP6, UTP14C, UTS2B, VENTX, VILL, VIT, VNN2, VPS13A, VPS28, VPS72, VSIG10L, VWA3B, VWA5A, VWA7, WASHC2A, WASHC3, WDHD1, WDR24, WDR27, WDR33, WDR35, WDR37, WDR53, WDR55, WDR59, WDR5B, WDR73, WDR81, WDR86, WDR90, WFDC1, WFDC5, WFS1, WHAMM, WHR1, WRN, WWOX, XAF1, XIRP2, XRRA1, YAE1, ZACN, ZBBX, ZBED11, ZBED2, ZBED8L, ZBTB40, ZBTB47, ZBTB49, ZC3H6, ZC3HC1, ZCCHC24, ZCCHC7, ZDHHC11, ZEB1, ZMAT5, ZMYM5, ZMYM6, ZMYND12, ZNF100, ZNF117, ZNF124, ZNF135, ZNF142, ZNF143, ZNF154, ZNF160, ZNF175, ZNF200, ZNF205, ZNF208, ZNF211, ZNF223, ZNF226, ZNF230, ZNF251, ZNF256, ZNF266, ZNF267, ZNF268, ZNF334, ZNF33A, ZNF345, ZNF354A, ZNF354B, ZNF383, ZNF385B, ZNF415, ZNF418, ZNF419, ZNF429, ZNF433, ZNF438, ZNF439, ZNF440, ZNF446, ZNF479, ZNF486, ZNF500, ZNF513, ZNF528, ZNF544, ZNF554, ZNF563, ZNF57, ZNF571, ZNF576, ZNF577, ZNF585B, ZNF587, ZNF596, ZNF623, ZNF646, ZNF667, ZNF671, ZNF680, ZNF700, ZNF707, ZNF764, ZNF766, ZNF77, ZNF776, ZNF780B, ZNF80, ZNF814, ZNF816, ZNF83, ZNF841, ZNF844, ZNF860, ZNF875, ZNG1A, ZP1, ZSCAN16, ZSCAN2, ZSCAN32, ZSCAN9, ZSWIM1, ZXDC
Column: 42003_2024_7136_MOESM3_ESM.xlsx-Supplementary_Data_2-Unnamed_8

Genes (635): AADAC, ABCA13, ABCA3, ABI1, ABL1, ACSS1, ACY3, ADAM33, ADD1, ADGRB1, ADGRL2, ADH1A, ADNP, AHCYL2, AHDC1, AHNAK, AHR, ALMS1, ANK2, ANK3, ANKMY1, ANKRD11, ANKRD12, ANOS1, ANP32A, AP3B1, AP3S2, AP4E1, APH1A, ARHGAP35, ARHGAP44, ARHGEF9, ARID1A, ARID1B, ARID2, ARL14EP, ARMC2, ARPIN-AP3S2, ASB17, ASB4, ASCC3, ASH1L, ASXL1, ASXL3, ATP13A3, AUTS2, AVPR1A, AXL, BAZ2B, BCHE, BCL11A, BCLAF1, BCOR, BICRA, BIRC3, BIRC6, BLNK, BLTP1, BNC2, BPIFA3, BPNT2, BPTF, BRPF1, BRWD1, BTBD8, BTNL2, C3AR1, C8A, C9orf43, CA13, CA5B, CACNA1A, CACNA2D3, CALHM6, CAPRIN1, CASK, CASZ1, CATSPERG, CBLL1, CCDC112, CCDC171, CCDC183, CCM2L, CCSER1, CD1C, CD22, CDC25A, CDC50A, CDH19, CDK13, CDKL5, CDKN2AIP, CELSR1, CEP120, CEP85L, CFAP119, CFAP45, CHAF1A, CHAMP1, CHD2, CHD3, CHD4, CHD6, CHD7, CHD8, CKAP5, CLSTN3, CLTC, CNGB3, CNKSR2, CNOT1, CNOT3, CNST, CNTNAP3, COCH, COL4A3, COL4A5, COL9A2, COPB2, CPSF7, CRB1, CREBBP, CSNK1G3, CTH, CTNNB1, CTNND1, CTR9, CTSZ, CUX2, CUZD1, DAAM1, DAGLB, DBF4B, DBX2, DCAF8, DCP1A, DCX, DDX3X, DECR1, DENND2B, DHX57, DLG4, DNAH10, DNAJB6, DNMT3A, DOCK6, DOLPP1, DONSON, DOP1A, DPYD, DRD2, DST, DTWD2, DYNC1LI2, DYRK1A, DYSF, EBF1, EDEM3, EDRF1, EFCAB6, EFCAB8, EHMT1, EMSY, EMX1, ENO3, ENPP4, ENTPD6, EP300, EPN3, EPOR, EPYC, ERF, ETV2, FANCE, FBN1, FBXW5, FERRY3, FIGN, FKBP15, FLT1, FLT4, FN3K, FOCAD, FOXG1, FOXM1, FOXN3, FOXP1, FOXP2, FRYL, FSIP2, FXYD5, GALNT14, GAREM1, GATA6, GATAD2B, GCM1, GFOD2, GGNBP2, GLIPR1L2, GLIS3, GLRB, GLYR1, GOLM1, GPRIN1, GREB1L, GRHL2, GRIA2, GRIK1, GRINA, GSDMC, GSTM3, GTPBP4, GUCA2A, H4C8, HACL2, HDAC4, HDAC8, HDLBP, HEATR5B, HECTD1, HERC1, HGF, HID1, HIRA, HIVEP2, HIVEP3, HNRNPR, HOXC10, HS3ST4, HSPA13, HSPG2, HTR3C, IARS2, IL11, IL23R, IL27, INPP5F, IQCB1, IQSEC1, IQSEC2, ITFG2, ITGA5, ITGB4, ITGB5, ITGB6, ITPRIPL1, ITSN1, JADE1, JADE2, KANSL1, KAT6A, KAT6B, KCNE2, KDM1B, KDM3A, KDM3B, KDM4B, KDM5B, KDM6A, KDM6B, KDR, KHSRP, KIF11, KIF2C, KLHL15, KLHL23, KLHL7, KMT2A, KMT2C, KMT2D, KMT5B, KREMEN1, LARP4B, LDHC, LEO1, LIPJ, LPGAT1, LRFN2, LRFN4, LRP1B, LRP4, LRRC40, LRRC46, LRRFIP2, LRRTM2, LSM3, LZTR1, MAD1L1, MAK, MAOB, MAP3K19, MAP4K4, MARF1, MARK2, MBD5, ME2, MEA1, MEAK7, MECP2, MED12, MED13, MED13L, MEF2C, MEIS2, MFN1, MGAM, MGME1, MIA2, MINDY2, MKI67, MN1, MPI, MRE11, MROH7, MSH2, MTMR12, MTMR3, MUC12, MUC5B, MVD, MYH11, MYO5A, MYOC, MYT1L, NAA15, NAA35, NAPG, NBEA, NCKAP1, NDUFS1, NEB, NEO1, NEUROD6, NEXMIF, NF1, NIN, NIPAL3, NIPBL, NOL6, NONO, NOP2, NOS3, NOTCH2, NOTCH4, NOXO1, NPAS1, NPAT, NR3C2, NRXN1, NSD1, NSD2, NT5DC3, NUDT6, ODC1, OLFML2B, ONECUT2, OPA1, OR2L3, OSBPL3, OTUD7A, OXR1, PALB2, PALLD, PAQR9, PAX3, PAXX, PCDH11X, PCDH19, PCDHAC2, PCK2, PCLO, PCNX2, PCSK5, PDE11A, PDE4DIP, PDE6B, PDHA1, PDX1, PEDS1, PEDS1-UBE2V1, PGAM5, PHF10, PHF12, PHF6, PHF7, PHF8, PHIP, PIGT, PIK3R4, PITPNA, PKD1L1, PLA2G15, PLIN3, PLXNA3, PMM2, POGZ, POLI, POLQ, POLR3A, POU3F3, PPARGC1A, PPL, PPM1D, PPP1R12A, PQBP1, PRAG1, PRDM6, PRKACB, PRKAR1A, PRKAR1B, PRPF39, PRPF40A, PRR12, PRR14L, PSPC1, PTCHD1, PTEN, PTMS, PTPRG, PTPRR, PUF60, PYHIN1, QRICH1, RAB5B, RAB5C, RABGAP1L, RAI1, RALGAPB, RANBP17, RARG, RASAL1, RASSF8, RBFOX2, RBMS1, RELN, REPIN1, RETSAT, RFWD3, RGPD4, RGS14, RNF167, RNF20, RPH3A, RPL12, RPL26, RPS16, RPS6KA5, RPUSD4, RSPH14, RTEL1, RTL1, RYR2, RYR3, SALL3, SAMD11, SAMD4A, SAP130, SART1, SATB2, SAXO6, SCARA3, SCN1A, SCN2A, SCN3A, SCN7A, SCN8A, SDR42E1, SDSL, SEC24A, SEC31A, SEL1L3, SEMA4F, SEMA6A, SERPINI1, SETBP1, SETD5, SETMAR, SF3B1, SH3D19, SHROOM3, SIDT2, SIN3A, SIX2, SKAP2, SKI, SKIC3, SLC12A2, SLC12A6, SLC22A10, SLC24A4, SLC25A30, SLC26A4, SLC2A1, SLC35A2, SLC35A4, SLC39A4, SLC44A4, SLC47A2, SLC4A5, SLC5A2, SLC6A1, SLCO1A2, SLIT2, SLIT3, SMARCC2, SMARCD1, SMC1A, SMURF2, SNAP25, SNRNP70, SORCS1, SORCS3, SOWAHB, SOX5, SPARCL1, SPATA2, SPEN, SPRED2, SPRY2, SRCAP, SRPK2, SRRM2, SRSF11, SS18L1, SSBP3, STAB1, STAG2, STAU1, STK33, STXBP1, SULT4A1, SVIL, SYNGAP1, TAB2, TADA2A, TAF13, TANC2, TAPBPL, TAS2R14, TCF12, TCF20, TCF24, TCF4, TCF7L2, TECTA, TEK, TEKTIP1, TENM1, TET2, TEX12, THSD7A, TICRR, TLK2, TMC2, TMEM270, TMEM45A, TMPRSS7, TNC, TNFSF10, TNRC18, TNRC6B, TP53I13, TRAF7, TRH, TRIP12, TRMT9B, TRPC4, TRPM6, TSPOAP1, TTC28, TTK, TTN, UBE2V1, UBN2, UBR3, UCHL3, UFL1, UNC13A, USF3, USP14, USP46, USP9X, UTP6, UVRAG, VCPIP1, VEZF1, VIP, VPS13D, VPS37A, VPS4A, VWCE, WAC, WASF3, WDFY3, WDR26, WDR41, WDR45, WDR81, WTIP, WWC1, XKRX, XPO4, YES1, YY1, ZBED8L, ZBTB1, ZBTB10, ZBTB18, ZBTB20, ZBTB7A, ZC3H11A, ZC3H14, ZC4H2, ZDBF2, ZDHHC5, ZEB1, ZFAND5, ZFHX3, ZFPL1, ZFYVE26, ZNF148, ZNF236, ZNF292, ZNF560, ZNF607, ZNF609, ZNF768, ZNF775, ZNF790, ZNF793, ZNF799, ZNF8, ZNF81, ZNF865, ZRANB3
Column: 42003_2024_7136_MOESM3_ESM.xlsx-Supplementary_Data_11-Unnamed_8

Genes (449): AAK1, ABCA7, ABHD5, ACTG1, ACTR2, ADA2, ADAM10, AFAP1L2, AFTPH, AGAP2, AHDC1, AKAP9, ANKIB1, ANKLE2, ANKRD11, ANKZF1, AP1S2, AP4B1, AQR, ARHGAP21, ARHGAP30, ARHGDIA, ARID1A, ARID2, ASXL1, ATM, ATP2A3, ATP2B4, ATXN7L3, AUH, BACH1, BAX, BCLAF1, BCORL1, BET1, BLTP3B, BOD1L1, BPNT1, BTG1, C1orf21, C6orf47, C8orf76, CABLES1, CADPS2, CALR, CAND1, CAPN1, CAPRIN2, CASP8AP2, CCDC88B, CCDC88C, CCDC93, CCND2, CD38, CDC42BPB, CDK11A, CDK12, CDK8, CDKN1A, CDKN1B, CDYL, CECR2, CENPB, CEP170B, CEP63, CHMP3, CHST14, CIPC, CLK2, CLTC, CNOT2, CNOT3, COBLL1, COPB1, COPB2, CPEB2, CREB3, CREBBP, CSNK2A2, CSTF2T, CTCF, CXXC1, CYC1, CYLD, CYRIB, CYTH1, CYTIP, DAAM2, DBF4, DCAF15, DDX17, DDX19B, DDX59, DHX15, DHX30, DICER1, DMPK, DNM2, DNMT3A, DNPEP, DOK3, DOP1A, DUSP2, DZIP3, EEF1G, EIF3A, EIF4G1, EIF4G2, ELOA, ELP1, EP300, EPB41, EPN2, ERN1, ETV6, EXOC4, FAAH, FAM171A1, FAM193A, FBXO44, FBXO7, FBXW7, FCHSD1, FHIP1B, FHOD1, FLYWCH1, FMNL1, FNDC3A, FRG1, FTSJ3, FZD7, G3BP2, GANAB, GATA4, GBA2, GEMIN4, GIT1, GMCL1, GOLIM4, GPATCH8, GPX4, GSE1, GSPT1, GTF3C2, HDAC6, HDLBP, HELZ, HNRNPU, HOMER2, HOOK1, HSF2, HSP90AB1, HSPA8, HSPA9, HTATSF1, HTRA2, HTT, IARS1, IBTK, IKZF2, IL10RB, IL12A, ILK, INTS6, IPO11, IQGAP1, IRF1, IRF2BP2, ITFG2, ITGA4, ITGA8, ITGB5, JMJD1C, JMJD8, KANK1, KANSL1, KANSL2, KAT6B, KCNJ15, KDM3B, KDM4A, KDM5C, KDM6A, KDM6B, KHDRBS3, KIAA0319L, KIAA0753, KIT, KLHL36, KMT2A, KMT2B, KMT2D, KMT5C, LANCL2, LCORL, LEF1, LLGL1, LRIF1, LTK, MAF1, MAGED1, MAN1B1, MAN1C1, MANSC1, MAP3K1, MAPK8IP3, MARF1, MAX, MBNL1, MCCC2, MDN1, MED12, MED13, MERTK, METTL3, MIDEAS, MKS1, MLLT10, MMAB, MORC1, MPHOSPH8, MRPL38, MTMR1, MTUS1, MX1, MYO5A, MYO5B, MYO9A, N4BP2L2, NAXD, NCOR1, NCOR2, NDC1, NDUFAF8, NDUFB10, NDUFS1, NECAP1, NFAT5, NFKB2, NFKBIA, NFRKB, NFXL1, NID2, NKTR, NOC3L, NOL12, NOTCH2, NPHP4, NPLOC4, NR4A1, NR4A2, NRDC, NRP2, NSMAF, NSMCE2, NSUN3, NUP98, OAS1, ORC4, PABPC1L, PACS1, PAN3, PATL2, PAXBP1, PCNX1, PCNX3, PDLIM5, PEF1, PER1, PEX11B, PEX3, PFDN2, PGM2, PHAX, PHF6, PIK3C2B, PIKFYVE, PKP4, PLCG2, PM20D2, PNISR, PNKP, POLG, POLR1B, POLR3E, PPP1R12C, PPP4R1, PPP4R3A, PQBP1, PRDM1, PRDM15, PRDM8, PRKDC, PRPF40A, PRPF8, PRRC2B, PSPC1, PTEN, PTPA, PTPN4, PTPRD, PUM1, PXDC1, QRICH1, RAPGEF5, RARS1, RASA3, RBBP7, RBM33, RBM7, RBPJ, RHOG, RHOU, RMDN3, RMP64, RNF135, RNF44, RPS28, RPS6KB2, RTTN, SAMD9, SAMD9L, SAP130, SARNP, SCAF8, SCAMP3, SCN9A, SEC16A, SEC23A, SEC24C, SEC24D, SEL1L3, SEPTIN11, SERPINB1, SETD2, SETD5, SEZ6L2, SF3B3, SGPL1, SIDT2, SIMC1, SIX5, SKIL, SLC12A2, SLC25A3, SLC25A40, SLC25A5, SLC38A6, SMARCAD1, SMC3, SMC4, SMCHD1, SMG1, SMPD2, SMURF2, SNX24, SNX4, SP100, SP140, SPATS2L, SPRTN, SPTAN1, SRCAP, SRF, ST8SIA4, STAG1, STRBP, SUCO, SUZ12, TANGO6, TAPBP, TASOR2, TBL1XR1, TENT5C, TET2, TGDS, TGFBR2, TGIF2, TGOLN2, THADA, THOC2, THRAP3, TLN1, TM9SF3, TMEM106C, TMX1, TNFRSF14, TNRC18, TOP1MT, TP53, TPST1, TRAF3, TRAM1L1, TRAP1, TRIM21, TRIP12, TRMT1, TSPYL2, TTC3, UACA, UBA7, UBE4B, UBQLN2, UBR2, UBR4, UBR5, UBTF, UGGT1, UQCR10, USP1, USP11, USP15, USP7, USP9X, USP9Y, VCP, VCPIP1, VEZF1, VIM, VPS4B, WAPL, WT1, WTAP, XPO4, XPO6, YLPM1, ZBTB43, ZDHHC17, ZDHHC5, ZEB1, ZFPM2, ZFY, ZKSCAN8, ZNF133, ZNF140, ZNF16, ZNF217, ZNF3, ZNF318, ZNF430, ZNF432, ZNF644, ZNF687, ZNF711, ZNF766, ZNF827, ZNF839, ZNF92, ZNFX1
Column: 42003_2024_7136_MOESM3_ESM.xlsx-Supplementary_Data_12-Unnamed_6

Paper: PMC11544006
